Paper: PMC3055855
Gene lists read by software from the paper's tables and supplementary files (Rummagene). Names were converted to human gene symbols, whatever the organism studied; row order is not kept.

Column: 1745-6150-6-15.nxml--TF
Caption: By integrating functional gene expression and genome-wide binding datasets, we obtained **2**  Gold standards for each transcription factor (TF)ARBCL6MYCNOTCH1RELASTAT1TP53
Genes (7): NOTCH1, TP53, STAT1, MYC, BCL6, AR, RELA
